Source: Rummagene, which extracts columns of genes from supplementary tables. Genes are given as human symbols even where the study used another organism, and not in the table's order.

Genes (17): OLIG2 SNAI3 HIF1A ARSK CTSE SFI1 RHOBTB3 MUC4 VEGFA CXCL10 ELL2 PDS5A RTN4 S1PR3 S1PR1 GAPDH GBP2
Column: v1.xml-Table_1-Gene

Paper: PMC5679084
